Paper: PMC12123037 (part 3 of 3)
Gene lists read by software from the paper's tables and supplementary files (Rummagene). Names were converted to human gene symbols, whatever the organism studied; row order is not kept.

Column: 41467_2025_60144_MOESM3_ESM.xlsx-RMY-186-2_Proteins-Gene_name
Genes (1498): ENAH, PSAT1, KBTBD3, UFL1, TTI1, TMED10, GPS1, GLUD1, ECHS1, EIF4ENIF1, TUBA1C, SEPTIN9, VCL, RPS26, PRKAR2A, TLN1, UBE2S, RAB21, ALB, FARSB, ATP5MF, HBA1, OBI1, STIP1, CIAO2B, EIF3E, HNRNPH2, PDHB, ELOB, MKS1, RFC2, HSD17B12, RCC1, TSNAX, GTF2B, SCAMP3, PDCD6IP, CDV3, DNAJC7, CLINT1, TIMM44, EIF4A2, TIMM17B, DTYMK, SHMT2, GLO1, LSM14A, RCN2, PSMD1, RAB7A, PSMC1, QRICH1, CSNK2A1, SRM, ARPC2, PDLIM7, TMED5, DDX39A, RPL30, G3BP2, EIF5A, TRAPPC3, LRPPRC, EHD4, MMS19, TLE1, MON2, EIF3G, SPTAN1, CDK2, ERO1A, TMEM97, RAD23A, LUC7L2, LYPLAL1, TBC1D15, TOMM22, EIF3L, DPCD, RFC3, RIMOC1, SART3, ABCF1, CRKL, BAG6, C1QBP, PPM1B, NMD3, PLAA, CCAR2, HSPE1, NDUFS8, ARHGDIA, NFS1, SNRPA1, ERGIC3, RPS14, STX12, SF1, CCT8, PDLIM1, SRPRA, HNRNPM, RAB6B, MPDU1, UBA5, HNRNPDL, RPS19, LETM1, ALDH1L2, USP14, PLS1, CSTF2, GSK3A, UBA52, RPSA, MCM2, POLR3A, CASP6, TRIM33, RLIG1, PRPSAP2, DHRS4, IGBP1, SFXN2, PSMA5, PSMB2, RTCA, RPS15A, YARS1, HSP90B1, NUCB2, ABCE1, ALYREF, MRPS5, USO1, NDUFS3, GEMIN4, RNF113A, ATP5F1C, MIF, PTPN1, TRIM28, CSNK2A2, XPNPEP3, PSMB4, PPIA, TUBGCP2, NCAPH, ATP6V1A, ACTG1, TMEM9, RUFY1, G6PD, TPT1, POLD1, HYPK, PRKDC, XPO4, ATP5F1D, UBAC1, VIM, CAP1, FLNA, STK3, EWSR1, SSR3, ATL2, ERP29, UCHL3, VAPA, USP9X, CPSF6, PTGES3, SUPT16H, PYGL, NAPA, PLCH1, FASN, CIAPIN1, AARS2, CNN3, FBXO3, AHSG, MATR3, IDH3B, TOR1AIP1, CANX, CAPZA1, VPS45, FANCI, THOC2, IVNS1ABP, CACYBP, RPS21, UBE2NL, NDUFV2, ZNRD2, DENR, IGF2BP2, SMC1A, PLOD1, RRM2B, IMPDH1, GTF2I, DNAJB1, LARP4, MAPK14, IPO9, RACK1, SMC2, RPS15, HDHD5, CPNE1, ECPAS, RDX, DARS2, UBE2J1, PSMD9, PDIA4, SF3B3, SRPK1, HSPA1A, HMGCL, PPA1, ADK, XPO5, CHAMP1, DLAT, PEF1, SPTLC2, AP1G1, PSMA6, RPL38, SMC4, DDX6, MRPS35, PEPD, HACD3, CSE1L, RPL8, PHB1, TCP1, FAM120A, TARS1, COXFA4, LTF, TTK, GRSF1, PRXL2A, TSEN34, NONO, MCM7, PTBP1, HCFC1, CCDC47, NDUFS2, CCT6A, TFRC, UGGT1, P4HA1, SNRPD3, SLC3A2, FUBP1, RBM4, NAA16, NME2, DDX3X, MRPL44, ACSL3, ACO2, APMAP, ACAP2, RPS27, RAB1B, GAPVD1, HSPB1, MAPK1, MTHFD1L, PSME3, CA2, TRIM21, NDUFA10, SKIC3, RNH1, XPO7, AHSA1, HNRNPR, HDAC2, HNRNPA3, DNAAF5, PSMC3, OXSR1, GCN1, TPI1, LARS2, EIF4G3, VDAC3, NDUFAF4, RBM10, SNRNP70, RPL13A, EIF4A1, CKMT2, ADRM1, SF3A3, TNPO1, MYBBP1A, POLR1C, GSTP1, RPL35, NRDC, MBNL1, PGP, STK39, EIF3B, CHD6, CPSF3, SLC25A6, ITIH2, UCHL1, EIF2S2, WDR26, GNS, SLC16A1, DDX17, TRMT10C, MOCS3, SOD1, DNAJB11, RARS1, NUBP2, TUBB4A, TRNT1, PXN, RPS7, PYCR1, EZR, FHL1, GMPPA, RO60, SERPINH1, TSR1, DRG1, BUB3, MTHFD2, POLR2B, KCTD12, TRAF2, HSD17B4, PSMB6, DLST, PRKAG1, PYCR2, CKAP5, GSTK1, GOT1, ORC5, MRPS27, VBP1, ECI2, CIRBP, MYL6, RBM39, CPSF2, GXYLT1, SF3B1, YWHAZ, RADX, RPL11, RPS25, AMD1, MEMO1, SFPQ, SGTA, SESN2, DDX5, MAP4, PSMD3, PSMB3, FKBP10, PSMD12, LRRC40, CTNND1, RIC8A, GLMN, RBMX, BZW1, IRF2BP2, SYNCRIP, MAP4K5, UQCRC2, RPN1, SETX, OGA, ILK, EEF1B2, SCO2, SPART, KARS1, TPM3, PPP6R3, PGRMC1, RPL7A, NPM3, SUCLA2, CAD, TMEM70, G3BP1, EIF5, HMGB1, RPL14, NCLN, RAB11A, TBCK, SDHA, SCD, KPNA7, PSMC4, ZW10, PREB, SLC25A12, ACAT2, TAMM41, HSPA14, MAGED2, MCM3, ACTR2, CNOT7, PITPNB, RPL36AL, RNF114, NANS, PSMB5, SUN2, NDUFA12, POGLUT3, PABPC4, HMHB1, PSMA3, TRAP1, MDH2, API5, RPS18, EIF2S1, NUDC, APLF, HELLS, ACLY, BCAP31, SIRT3, PSMD4, RBBP7, RPL6, RPL32, APRT, UBQLN1, OCIAD1, MCM4, CDK1, RPN2, PRPS1, SRP54, NAA10, CYB5B, IPO11, P4HB, ATP1A1, NAP1L4, GMDS, PMPCB, UBE2K, HNRNPL, UBR5, HSP90AB1, METTL13, RPTOR, SNX2, CCT5, HAX1, AIFM1, ROCK1, COPS5, COPA, KIF5B, PTCD3, BCL2L13, ACADVL, H1-3, CCAR1, UNC45A, FKBP5, NEK7, IPO4, CALR, NCAPG, RUVBL1, UBA2, RAVER1, TOR1AIP2, A2M, FHL2, RAB10, ARL8B, PCMT1, PISD, ECH1, PRKAB1, RPL7, VAPB, RNASEH2A, PKM, TRIM65, RPL22, NUP133, CHORDC1, STAT3, BRAT1, LYRM4, FIS1, F2, PGM2, DNAJC8, HSPD1, ATP6V1C1, ATP5F1B, PFDN2, PGK1, PARK7, ETF1, PRMT5, PSMD7, TBCD, RPL28, TOMM40, NDUFV1, NCAPD2, DNAJB6, CNBP, EIF2S3, STX18, RRM1, OTUB1, DNAJA3, HIKESHI, MCM5, PRPS2, GLOD4, PDAP1, CLIC4, IPO7, HEATR3, HNRNPA0, PGM3, CLPX, EIF4A3, MYLK3, HELZ2, TK1, MT-CO2, IDH1, VAT1, HSPA9, GARS1, SCFD1, SEC22B, DAP3, ACOT8, ANKFY1, HADHB, LPCAT1, HECTD1, PSMA1, TBCB, PNP, FANCD2, SNRPD1, PSMA4, IPO5, TCP11L1, RPL5, AAR2, CBR1, HYOU1, SPIN1, DDRGK1, SEL1L, ADSS2, IFT27, PSMC2, CUL1, ATP5PO, PPM1G, RPS10, IRAK1, SEPTIN11, NUDT5, HMBS, COPG1, TUBB2B, IGF2BP1, RPRD1A, EIF2B1, SSR1, RPA1, TUBAL3, NUCB1, EIF3H, FASTKD4, SEC31A, ASMTL, ANP32A, RIOK1, PDK1, CSRP2, DDX1, GCAT, SET, ACAD9, CDC123, ENO3, TMED9, SARS1, TNPO3, DYNLL2, FAHD2A, TFB2M, BCCIP, ANP32B, DCTN2, PYGB, ARCN1, ARF6, PSMD13, PSMA2, SNRPG, FBF1, EIF4E, NSDHL, GEMIN5, TIMELESS, THOP1, PPP2CA, YWHAE, BPNT1, XIAP, EIF2B4, DPM1, RAB2A, APEX1, PSMD8, PCK2, PRPF19, VTN, PSMB1, SLC25A3, TIMM50, WDR64, TKT, MICALL1, DDIT4, HNRNPH3, STK38L, MKRN2, ARAF, PRKACA, EEF2, NOMO2, FAF2, HAT1, SSRP1, NDUFS1, EIF1AX, AIMP2, STK25, CLTC, IQGAP1, IDI1, PSMC6, NCKAP1, NUP205, HPRT1, AKR1A1, ACADSB, CALM1, CLPB, PRDX5, LAMP2, RPS6, FDFT1, AKR7A2, HSPA5, NDUFA13, FLAD1, AGPAT1, MYH10, DHRS7B, PEBP1, UMPS, DNM2, HSDL2, GANAB, SAAL1, RPLP0, NUP155, ST13, RPS24, PDCD6, STRAP, NOP9, CARS1, ATP2A2, RPL19, CNTNAP4, SLC25A1, PPP1CC, COX11, FARSA, ALDH7A1, RTRAF, SEPTIN2, SRR, U2AF2, MAP3K7, MGST3, ATP5PD, TUBB6, EPRS1, PRKAR1A, KPNA3, ETFA, NARS1, TMPO, SLC25A22, MYH9, GTF2E1, RAC3, PDHA1, SRP68, SNTB2, RARS2, DNAJA2, BLMH, RANGAP1, HSD17B10, SUGT1, NSUN2, MAGED1, PABPN1, PPP4R3A, OSBPL9, RAB15, GC, GOT2, NACA, LARP1, RPS6KA3, AP1B1, HEATR6, TTC4, CPNE3, ALDH18A1, EPB41, GLRX3, NUP107, MAP2K6, ATAD3A, DDX39B, EIF2B3, EIF1, ZNG1C, EGLN1, CTPS1, RAB5C, ZC3HAV1L, YWHAQ, COPB1, SUCLG1, HLA-C, MSN, EIF3K, RPL12, LIG1, LTN1, KDM3B, PGM1, PSMD10, VCP, VWA8, UBQLN2, PDIA3, ACADM, PAFAH1B3, SDF2L1, UBA3, ALDH9A1, PCBP3, UBXN4, CIP2A, HSPBP1, RSAD1, SEC61A1, AUP1, THBS1, RPL3, PRDX2, GART, CWF19L1, XPO6, COPS6, ERLIN1, ATXN10, ANXA6, MARS1, MTX1, CUL3, ATP5F1A, RPS3, DYNC1H1, ACTR3, WARS1, SRSF3, DNAJC10, PDS5A, VDAC2, ACTR10, TIMMDC1, GNB1, RPS3A, TYMS, MRPL12, NT5DC2, MAP2K1, HNRNPAB, TRIP13, FKBP3, KPNA6, RPL26, SSBP1, RPS11, SYAP1, NDRG1, LRRC47, IDH3G, PPP2R2A, CSDE1, PDXK, RAD23B, ABCF3, MAP2K4, RAN, AFP, TRIP6, XRCC6, MOGS, NHLRC2, PHB2, NUP62, SERBP1, XRN2, UCHL5, POLG2, ZRANB2, PLD2, KLC1, SLC7A5, NSFL1C, UPF1, PTPMT1, TRAFD1, ANXA11, CCNB2, GCDH, XRCC3, PLIN3, C17orf75, TMEM33, OLA1, NCDN, CNOT1, RAB35, NAE1, GLS, RETSAT, PTBP2, DCTN5, CLIC1, PGD, CBS, EIF3D, ELAC2, NAP1L1, UBE2L5, RPRD1B, COA7, ZYX, ACAT1, CDK5, PGAM5, STK38, HNRNPD, OAT, FEN1, EIF4H, ESYT2, NT5C2, PSMB7, SPCS3, UFD1, SSR4, NUP93, MTOR, ASNS, PRPF31, PTMA, ABHD10, RPL18, GNA13, EIF3C, GFPT1, SPTLC1, NDUFA8, ERGIC1, NUBPL, SEC11A, NAA25, HNRNPU, EMD, TF, UBR4, AHCYL1, PRKCSH, TOR2A, CDKAL1, VARS1, TUBB3, YWHAB, AGK, POTEE, CYCS, SF3B2, CALU, YME1L1, COPZ1, SCO1, THOC3, MPV17, RPL10A, CIAO1, PRDX3, FAR1, COQ8A, MCL1, DYNC1I2, NDUFS7, CAPZB, RFC4, ABI1, ACOT9, PELO, DLD, DDX19B, AAMP, TXNRD1, CCDC6, RPS17, YBX1, SNRPD2, KPNA2, PPAT, ABCF2, UBE2M, UBAP2L, TPP1, LSM3, RPS16, SCYL2, ILF3, MDH1, PDCD4, ANP32E, PRDX1, CTNNA1, ALDH3A2, PDLIM3, LSM8, HSPH1, EXOC4, XRCC5, RABL3, LRRFIP1, STOML2, PCNA, COPS2, RNF138, NASP, GMPS, PDCD2L, EIF4B, GTPBP3, COMT, DDB1, EIF4G1, TLK2, LIMD1, RPL29, RPL24, PPID, DCTN1, XPOT, PGAM1, SEC24C, NTMT1, AASDHPPT, FUS, SEC16A, RBBP4, RAD51C, IARS2, TSN, UQCRFS1, HK2, DUT, SUCLG2, ANKRD6, MAP2K2, MRI1, HMGCLL1, ESRRB, AKAP8L, HSP90AA1, RPA2, DSP, POLD2, RUVBL2, CTNNB1, SUMO3, POLR2C, TUBB4B, AARS1, ERCC6L, FLII, MT-ATP6, SNRPE, PFKP, NELFB, GRB2, RHOT1, RTCB, ACTR1A, ISYNA1, MSH2, TOMM70, ZC3H15, SRPRB, NPM1, RSU1, GSTM3, ARF3, EXOSC4, NAA15, TMX1, SLC25A4, SERPINC1, FHL3, RBM22, IDE, YTHDF2, NTPCR, OXA1L, ANXA5, COX4I1, EARS2, MASTL, SDHB, RPLP2, COG3, PCLO, MRPL37, CTTN, SUPT5H, DPYSL5, SARNP, SMAD5, MAT2A, RAB3GAP2, SRRT, OSTC, IPO8, AP1M1, EIF3I, LARS1, QPCTL, GNAS, PPP6C, CHAF1B, PSMC5, RPL4, HARS1, FKBP8, NDUFA6, FH, GNL3, LRRC59, TRIM4, BTAF1, SNRPB, EEF1G, H4C1, KPNB1, TAGLN2, AP2B1, TMED2, SRP14, MSH6, TXN, PUM1, WDR77, NIPSNAP2, PPP2R1A, PABPC1, RPLP1, CDC7, KHDRBS1, PLS3, RPL27, CPOX, PAFAH1B2, PSMD14, DNMT1, RCC2, B4GAT1, RFC5, RPS2, ZNF207, DIS3, BTF3, H1-10, HNRNPA1, EXOC2, PAICS, RBAK, NDUFB10, RPL31, MCMBP, FAM50A, PRMT1, PRRC2C, DNAJA1, TELO2, GSPT1, YBX3, ARPC3, DDX21, PITRM1, NDUFC2-KCTD14, DHX15, LSM12, AKR1B1, NLRX1, HUWE1, RPL36, APLP1, MTDH, PCBP1, MAPRE1, SCCPDH, CAND2, AK2, TUBB, RPS20, HMOX2, TALDO1, HK1, EIF3M, RCN1, DNM1L, HDLBP, KDM3A, NUCLEOLIN, SLC25A10, PHGDH, UBXN1, CKB, HACL2, SLC25A11, MDN1, HNRNPCL1, ARMC6, GSR, SRP72, ECI1, PSMD11, ECHDC1, CCT4, COPRS, CUL2, RPL13, RNPEP, DCTPP1, COPS3, GDI1, ATIC, UBE2O, TUFM, PDCD5, VPS53, SNRPF, TPD52L2, RPL23, SAMHD1, XPO1, PRPSAP1, SEC13, YWHAH, ARF4, TOMM20, CCT2, USP9Y, IRS4, ADSL, CYC1, RPL17, MRPL10, TUBA4B, PFN2, SEC61B, PRRC1, PLOD2, GDI2, TARDBP, BCAT1, RPL18A, EDRF1, POLD3, HADHA, HSPA4, PYCR3, DHX38, NAMPT, NME1, PRIM1, INTS3, ACTB, DYNC2H1, ANXA4, MCM6, NAXE, VDAC1, HNRNPA2B1, ALDOC, PRDX4, SF3A1, CDC73, SKIC8, AK6, EIF4G2, ETFB, ECSIT, PCNP, SNX4, GAPDH, LTA4H, AHCY, USP5, HSPA4L, CDC42, ORC4, GALK1, TRIP12, NISCH, TMCO1, CAPNS1, ANXA2, PPP1CA, GATD1, RPS5, NPEPPS, CFL1, RPL21, CTSD, BSG, SAE1, PC, RANBP1, SNRPA, ARL1, SEC23A, C2CD4D, LAP3, HNRNPF, ALDH1B1, SLC25A13, GLB1, FASTKD5, COPE, MYDGF, NMT2, PPME1, ALDH2, PSMD6, LDHA, SFXN1, RPL27A, RPP30, RPS12, MTHFD1, CHP1, NDUFA9, SEMA4F, CSNK1D, LONP1, SDF4, PLBD2, PANK4, RPS29, PSMG1, PPIL4, NSF, HMGCS1, BIRC6, SND1, TMX3, LGMN, ATP5PB, LDHB, BZW2, TXNDC5, NIPSNAP1, POLDIP2, EEF1D, PARP1, GIGYF2, EIF2AK2, VPS4A, AK4, MTCH2, RPS9, RBM26, CCT3, PMPCA, CNP, IMMT, FKBP1A, NUP85, PZP, HADH, CNOT10, ACP1, FAU, ESYT1, KIF11, ABHD14B, NDUFA5, H2AC20, RHEB, RBFOX2, DARS1, TXNL1, RANBP6, HNRNPK, PFN1, PEX19, QARS1, TIPRL, OPA1, ZNHIT2, NT5DC1, PFKFB3, COPG2, ACTN4, IARS1, CNDP2, NPLOC4, SEC23B, MSH3, PIGK, AAGAB, MRE11, ACTA1, PIGS, UCK2, PSMD2, AGPS, RPS8, KHSRP, RPL9, GNPNAT1, PA2G4, CDC37, INTS14, PPIB, PSME1, OSBPL8, ERAL1, HNRNPH1, MTR, SSB, IDH2, PFAS, DCAKD, RPS4X, UBA1, CCT7, PRORP, DDOST, TRIM46, MAIP1, CUL4B, FKBP4, GATAD2A, DFFB, BABAM1, MYL12B, SLC1A5, ASB6, TTLL12, RPS28, PJA2, ILF2, PSME2, RAP1B, DHX9, PSMA7, RPS13, ESD, VPS51, EFTUD2, EIF2B2, CLNS1A, SLC25A5, AFG3L2, PPA2, ALDOA, EIF3F, PALD1, PDIA6, TAB1, UBE3C, ARMCX3, RPL15, AIMP1, RPL10, EEF1A1, RPL23A, MARCKS, UQCRC1, USP15, HLA-A, STUB1, CUL5, EIF3A, OGT, EIF3J, YWHAG, PRDX6, POLDIP3, MTAP, ACBD3, PI4KA, HSPA8, MOB2, PDLIM5, CSK, EEF1E1, TES, DYNC1LI1, PUF60, DCP1A, TARS2, CAND1, MRPL19, CYP51A1, XPNPEP1, TUBG1, LASP1, HTATSF1, NKIRAS2, TUBA1A, SLC4A1AP, H2BC21, IMPDH2, PCBP2, SPINDOC, COQ8B, COPS4, FUCA2, BAG3, TMEM126A, RPS23, CS, VPS35, IDH3A, GRHPR, COASY, ENO1, RPL34, GPI

Column: 41467_2025_60144_MOESM3_ESM.xlsx-RMY-186-3_Proteins-Gene_name
Genes (1824): MAZ, IMMT, EXOSC6, UTP18, COPS4, YTHDC2, CNOT7, RPS15A, SLC25A22, CDC73, PSMD12, BIRC6, ELAC2, TRIM25, RNF2, CEP44, HCFC1, STK25, ADRM1, HSPA8, MID1, PPAN, FNBP4, EPHB6, PPP1CC, MAP7D1, PSMB2, CKAP5, RRM2, MRPS7, PSMB6, ZC3H7A, PLAA, TKT, SNW1, RPL3, TRAF2, RTRAF, SERPINH1, VPS4A, GLUD1, FASN, PEX1, HMBS, RLIM, PFAS, NCAPG2, COXFA4, AGK, XPOT, SLC1A5, MRPS2, TRMT1L, HNRNPU, MAP4, RPL10A, EEF2, RPS5, USP10, ANKRD17, PRPS1L1, SEC22B, PPP2R2A, GART, MAGED4, RSBN1L, CSNK2B, RACGAP1, CNP, LRCH3, VAPA, XPO6, DDX1, HOOK2, HDAC1, RBM42, LSM12, DDX49, SEC23B, MCAT, PDLIM5, ZNF326, EIF3M, TUBA1A, SEC24A, REEP4, USP7, SLC25A5, SFXN4, BSG, NISCH, ECD, SMARCAD1, SND1, ATP1A1, MRFAP1, FUCA2, MORF4L2, HADHB, SEC16A, TXNDC5, MRPS28, PBDC1, EXOC6, CCT4, AP2B1, RRP1B, YWHAB, POLR2E, CCDC6, CDK12, IFT56, RPF1, TPRKB, EIF5B, ZW10, HDAC2, FGFR1OP2, IER5, SRSF4, MRM3, COQ8B, POLDIP2, GANAB, SF3A3, CSNK2A1, WASHC5, RPL11, MYO1D, TTI1, PDK1, SRSF5, SRP68, DEK, SPTLC1, PSMB5, EIF4A3, FBXO7, NOP53, PDXDC1, TAF4, HSPA12A, TFIP11, SRP9, EIF3L, G3BP2, USP54, NDUFS7, C9, SLX9, PRKACA, PSMB4, TRIM9, ZC3H11A, PRDX3, RBM34, AAAS, LARP1, HNRNPF, TMEM126B, PAM16, HACL2, IMP4, STX18, TBCD, DHX37, CLPX, GTPBP10, U2SURP, PATL1, ANKRD28, GATAD2B, BIRC5, HAUS5, EXOSC9, PRPF40A, UBE3C, ATP5F1B, RBM22, NSF, EIF4G1, BIN3, HBS1L, TUBB2A, SNRPD1, HRNR, GTF2F1, ZYX, SH3PXD2A, MPV17, ESF1, KNOP1, PIH1D1, RADX, PYCR3, MPHOSPH10, EXOC2, PYGL, GPI, SRSF3, ABHD14B, BAG2, UGGT1, STIM1, SIK3, CCDC124, MLST8, DTL, THBS1, ENO1, SLC25A10, NCDN, ATP2A2, STK3, RPL36A, LRRC1, FHL2, RPL34, SIK2, NHSL1, CCDC47, UBA1, NUP205, CNOT3, DHRS7B, CSNK1D, RANGAP1, MSI1, SUGP2, ERGIC3, MTA1, MRPS34, RFC4, PSMC4, NUP93, ACTR2, SIVA1, EIF4A2, GRWD1, MCM4, CRKL, RBM17, ATXN2L, TSPYL1, RTCA, GNL3, SRP14, ILK, DSG2, WDR74, EIF4A1, SLIRP, RBM28, IFIH1, IRAK1, RPL15, DEPDC1B, OBI1, MRPS31, DYNC1H1, CHST14, ELP5, RPS27, TECR, AAMP, AAGAB, RNF187, HSDL2, VRK2, LASP1, NDUFAF4, RPL18A, FAM120B, CNDP2, NOSIP, RIF1, TRIP11, MZT2B, PHB1, RPF2, GATD1, PHKA1, FASTKD4, LRRC14, RPL35, HSPD1, RPS24, HNRNPLL, ZC3HAV1, MPP7, UNC45A, PPP2R1A, NOMO2, MPC2, SSR3, ABI2, XRCC6, NDUFA6, DARS2, RPS23, CCDC90B, SPC25, TCP11L1, CDC123, DCP1A, TBL2, PSMA7, RPS11, NUP188, TOP1, SFXN1, DPF2, SKIC3, HEATR1, BZW1, STT3A, UFD1, LSM14B, CDC20, MTOR, HNRNPA0, CIAO1, EIF2S1, FARSA, KHDRBS1, UBE2G2, CUL5, WDR6, RPS12, OSBPL9, NOP56, CAD, RPL21, PRKRA, NUS1, CEP85, DYNC1LI1, DHX57, COIL, TAB1, LSM3, AHSA1, GRSF1, NOP14, NME2, SNRPE, MRPS27, CLASP2, RPS2, IPO13, SRSF11, PDCD6, GFPT1, RPL19, MSH2, DCXR, XPO7, TSN, PHGDH, SEC23A, SFXN2, FTSJ3, APBB1, DDX56, GET4, NUBPL, RSL1D1, IRF2BP2, SLC25A15, PSMD13, DNAJB6, COPS6, RPL4, NUMB, STRN4, USP27X, SMARCA4, RNF31, ESYT1, TXLNA, YWHAG, TCOF1, RPS18, NUP85, PICK1, HDGFL2, INTS11, SYNCRIP, HNRNPL, DDX3X, PRPF19, KARS1, CAPRIN1, SRRD, RPLP2, SPC24, IARS1, NDUFA12, UBL4A, SMPD4, TUBB4B, COG6, RABL6, RPL8, BAG5, SLC16A1, MRPS17, RPS10, PSMD9, MSH3, NELFCD, NCAPD2, GMPPA, XRCC3, QRICH1, PSMD2, NID1, RPS17, MRPL10, RPS29, FMR1, PSMG1, DCAF1, RAD23A, CSE1L, PCNA, RPS25, GEMIN7, TBCK, ALB, NCAPD3, YWHAH, ELP6, UPF3B, YWHAQ, SCNM1, ATP6V1H, HADHA, PPP6C, HTATSF1, CDH2, OGT, DDX41, SETX, NDUFA11, MPDU1, CHD4, PHF5A, MRPS9, ADAR, FARSB, SF3A1, RPL22L1, ERGIC1, NIFK, MARS1, TAMM41, IARS2, NOC3L, DCTN1, CUL4B, SUB1, BTF3, SNRPG, NUP153, SFPQ, ELP3, RPS3, MFAP1, TIMM44, AMOT, HAUS8, NDUFS3, FASTKD1, INTS6, RBM14, CCZ1, SEL1L, NUDT21, SMC1A, ARFGEF2, PHB2, ELAVL1, DNAJA3, RAB10, PRKACB, SMARCD3, ANKRD27, MDN1, IGBP1, COPB1, IDH3B, TFB1M, DDX11, BCCIP, NSUN5, ZNHIT2, TUBB4A, PFN1, ZNG1B, TIMM23, GARS1, HNRNPC, ATL2, ACOT8, RAB35, EXD2, UFL1, TUBA4B, KIF1B, CPSF6, ANAPC7, RARS2, SUPT5H, CNOT10, POMP, SQSTM1, SLC25A12, PSMD7, IQGAP3, TUFM, TMEM33, COG5, ITIH3, HSD17B12, COQ5, TUBA1C, FBXL12, RPL5, RPL32, PSME3, PEF1, PSMA2, THOC6, IFT27, MRPS22, PSMC5, RUVBL2, FIS1, SCAF8, PRSS3, ZC3H4, NAP1L1, PLOD1, NDUFA13, RRP12, VPS51, YTHDF2, RBBP7, ZRANB2, STAT3, ARCN1, DDX21, RIOK1, THADA, PKM, LPCAT1, WASF1, FKBP3, NUP133, DHX9, EXOSC3, LYPLAL1, KRI1, TFB2M, NHP2, PSMC3, ADGRL3, SRRM1, PPIA, TMA16, MRPS18B, PSMC1, COQ8A, GNA12, AP3M1, KIF1C, OS9, TRMT112, RANBP2, CCT2, SMYD3, ECT2, RPL36, HEATR6, RBM7, CKB, CAPZA1, QARS1, RFC2, MTX1, RPN2, TUBGCP4, SF3A2, POP1, CIRBP, RIC8A, ALKBH5, GTF2H1, FUS, TOP3B, FNBP1L, NAT10, NR2F2, CCDC86, SMAD5, TARDBP, IDH3A, MTA2, LAMC1, AP3D1, TOMM70, RPP38, FKBP8, WDR82, LCK, ATP5F1A, TEX10, SNRPD2, CAMSAP3, UMPS, PYCR1, RPS21, TJP1, EXOSC7, C17orf75, CNOT9, RPL24, XRCC5, RPS28, ATP5MK, SLIT2, HSPA4, MRPL12, USP9X, CTR9, C8orf33, XAB2, HNRNPH2, RARS1, SRSF7, SSRP1, PPP6R3, EIF2B5, EPRS1, EIF4G2, EXOSC5, IGF2BP2, ECHDC1, VAC14, MCM3, MTHFD1L, SFSWAP, ATP6V0D1, RPL7L1, ZC3H8, ADNP, CCT5, TUBG1, FANCI, RRBP1, C11orf98, USP39, MYL6, DHX8, RPL27, MOV10, TTK, MED23, SLC25A1, NACA, EIF4E, MRPS26, CEBPZ, ILF3, OGA, CTNNA1, CLGN, AP3B1, RAD23B, GTPBP4, MAT2A, RABL2B, POLR2B, PSMC2, PARP1, PUM1, KIF23, SF3B3, NUP160, CEP170, LUC7L3, DDX6, MCM5, RPL22, RRM1, ACADSB, FANCD2, SLC25A6, COPS3, RNASEH2A, STK39, PABPC4, FAU, C1QBP, LTN1, ZNF512, EEF1G, GBF1, RCN2, TOMM22, PDS5A, HMOX1, CSNK1A1, CPSF4, TMPO, COPG2, SMAD2, NTPCR, RPL27A, SRRT, HBA1, ERH, TMOD3, MAGED1, PSMD14, KCTD5, MRPL14, PSMA4, EXOSC10, CPSF2, DNAJA2, SMARCB1, NDUFA10, STOML2, UQCRFS1, KPNA3, DNMT1, NUBP2, PRPF8, DCTN5, TSLIG3A, MMS19, TUBB, ECPAS, LARS2, AHCYL1, RPLP0, FANCA, CPSF3, TTF2, ILDR1, ZNF43, ZNF629, EIF6, HECTD1, ISY1, SUPT16H, ACADM, TIMMDC1, HNRNPK, BRD9, EIF3F, DRG1, RPP25L, YWHAE, PPP6R2, AP1B1, ZCCHC8, POP7, LIMS1, ATP5PO, SLC25A11, NKIRAS2, PPIL4, CKMT1A, PCLO, LMNB2, NPEPPS, GNAS, PSMA5, RPL23, HSPA9, NOB1, GAR1, SEC13, CS, ACAD9, H2BC18, UBR5, PDCD10, TCERG1, RIOK2, RECQL, MTHFD1, SIKE1, SRPK2, RAD17, LRPPRC, ZWILCH, CHTF18, COPA, SLC3A2, GAPDH, LUC7L, ARMC6, TBC1D10B, PRPF6, ETFA, GPKOW, DNAJB12, RPS15, DYNLL2, ARMCX3, TARS2, LDHA, CCDC59, CALM1, MSI2, CDIPT, LARP4B, DNAJC13, EIF3D, DDX39B, POLR2H, IGF2BP3, PES1, SHMT2, MYBL2, ZNF768, FXR2, NELFB, TAF6L, AKAP11, TRIM26, ZNRD2, APRT, AMDHD2, PSMD11, CNTNAP4, LMNB1, NFS1, NOC2L, TRMT10C, PELO, RRP15, WDR83, MRTO4, ACLY, PLK1, XPO1, ARAP1, NOP2, RPL3L, NPM3, CSTB, GNPDA2, RIMOC1, HNRNPH1, PDLIM7, NAA16, ZNF598, LRRFIP1, RPL12, RPL7, FLAD1, MKRN2, HLA-B, RCHY1, TRAPPC1, COX11, POLD2, NCKAP1, RPL7A, NAMPT, IREB2, LARP4, ARIH2, EBP, TTC27, UCK2, LPCAT4, ALDOA, SUN2, EFTUD2, SRSF1, PRPF3, TNPO3, ASPH, LIMA1, TMEM126A, NOP9, SNRPC, CDC5L, DLG1, RCN1, MDH2, TUBB3, LUC7L2, COPG1, MAGED2, NCLN, BRCC3, FHL3, STRN, CHEK1, EIF2B3, DHX29, SMN1, RTCB, CBS, ACAT1, GPN1, YBX1, ZC3H15, TOP2A, HLA-C, RBM8A, RBFOX2, DNAJA1, TMED10, ATP6AP2, HSPBP1, DDX39A, AAR2, PIP5K1A, METTL13, MTDH, CHAF1B, MT-CO2, STRAP, EED, HNRNPUL2, CTTNBP2NL, TOR1AIP1, KPNA5, RO60, GTF2I, NT5DC2, BCAS2, ATP6V1A, MRI1, OGFOD3, ACTG1, SRP72, EEF1B2, DDX54, HPS6, HP1BP3, PCBP2, RACK1, EDC4, DNAJC7, TRIM32, PA2G4, ALDH1L2, COMMD4, URB1, IRS4, ZNF22, ASCC2, PWP1, PAWR, RPL13A, SSR1, VDAC2, MAPK6, MBTPS1, IPO5, MRE11, IFT52, RFC5, SNAP47, LRRFIP2, CAND1, TIMM17A, MT-ATP6, NRDE2, THNSL1, CDK5RAP1, SAMD4B, RPL23A, PNMA1, KLHL11, TM9SF3, SYNE3, SEPSECS, MAP2K7, SPTLC2, HTRA4, SACM1L, PAN3, TSLIG3B, RDH11, ACSL4, HLTF, ESYT2, HNRNPAB, RPS3A, FOXK1, RPL30, EIF3A, C1orf35, RCC2, IPO11, PRKDC, HNRNPM, PSMB3, ACTA1, STRBP, RPL35A, ELP1, MCM7, RPUSD3, DHX16, CSNK2A2, POLR2I, TRIM65, MIF, PMPCB, TRO, IQSEC1, ATXN10, GCDH, PCBP1, SIN3A, DDX46, COPS2, COG2, LIMD1, CCDC97, SUPT4H1, CDKN2AIP, ANKRD52, MAD2L1, PURA, MARK2, AKAP17A, HSPA5, GDI1, TCAF1, CCT7, DSP, MOGS, MNAT1, CDC45, NPM1, SERAC1, STX17, DIPK2A, YME1L1, DHX15, RNF126, GTPBP8, TPP1, IDE, NME4, RSU1, DYNLT1, PRPF31, PRMT9, NDUFA9, RAE1, ATP5MF, GPS1, ZFP36L2, NVL, RPS14, CAND2, SSB, RPS7, FKBP10, PSMD3, RINT1, FN3KRP, NEK7, GEMIN8, ANAPC1, MASTL, DHX40, PRDX6, LRRC41, RPL10, SNX9, DDX20, LTV1, CHLSN, DSTYK, IPO8, MRPL16, HSD17B11, PABPN1, SCFD1, NDUFS8, DYNC2H1, NDUFA5, AFAP1L2, TTC12, PPP2CB, PRDX2, TSC1, HELLS, PSMC6, PELP1, ACTL6A, HDHD5, HIRIP3, MAP1B, TMEM263, RRP1, GEMIN5, CPSF7, ZNF787, WDR77, ARPC3, SEC61B, OAT, UQCRC2, SDCBP, PRORP, GTF2F2, UBE2R2, RPS4X, EARS2, XPO5, TDRKH, ANAPC5, DOCK7, ZC3HAV1L, BLM, AMBRA1, CIAO2B, PTBP1, VPS45, EXOC4, ELOB, EIF2S3, ATM, UBE2S, TIFA, ESPL1, PDHB, SKIC8, ZC3H7B, MOB4, THAP11, DDX47, LARP7, SRSF9, ZNF24, DDX24, ABCF2, WBP11, DAP3, EXOC5, DDX5, AFG2B, HNRNPA2B1, OTUD4, ACIN1, SMC3, CIP2A, HSPB1, ANKRD44, POLRMT, RPSA, LSG1, RBM25, DDX50, GPN3, TRPC4AP, SF3B1, RPL6, THOC2, PYM1, CDC7, STK11IP, PDK3, YARS2, PCMT1, SEC61A1, TCF25, TARBP2, CEP63, NCBP1, CDK5RAP2, VDAC3, NCAPH, EXOSC2, GUCY1B1, SNRPA, PPIB, ALDH1B1, ADGRL1, EIF3I, DDOST, MAP1S, NUP62, PGAM5, RPL38, ALG1, ATP6AP1, PNO1, BBX, INTS1, RPL31, UBAP2L, MED1, DNAJB11, GALK1, TIMM17B, TIMELESS, C9orf40, ATRIP, CCDC22, KIF5A, CHD1L, RPS6, YBX3, PSMD8, UBXN1, CTTN, ALDH18A1, MED12, CFAP20, KPNB1, SSR4, NSDHL, BABAM2, COMMD3, KLHDC2, TBL3, BAG6, SNRPB, SLC25A4, SNRPD3, STAT1, SEPTIN2, TBC1D7, GPRASP2, NKRF, LIN9, BMS1, EIF5A, ARF4, SLMAP, ALDH3A2, CWF19L1, SRR, HNRNPUL1, MTR, AGTPBP1, BICD2, RPL18, EIF4G3, ZSWIM7, DPCD, MCMBP, ENDOG, COPE, PI4KA, RIOK3, TRIP6, RANBP9, STIP1, ELOC, MAEA, HK1, DHFR, AARS1, KDM1A, PUF60, EIF3E, IFRD1, P4HB, STAU1, RCOR3, POLD1, MCM6, DGKE, PC, PMS1, NDUFS5, KDM3B, BRAT1, DIMT1, RPS19, BAP1, PARG, HACD3, LYAR, SHCBP1, DHX30, SERBP1, DICER1, TSR1, KDM5C, HSPA1A, GTF3C4, MAP3K4, TFRC, PPP1CB, ORC5, PSMA6, MRPL44, LIN7C, MRPS23, WDR48, LAS1L, CKAP4, POLR2A, PALD1, MAP2K3, AARS2, CLTC, DHX36, SPART, ETF1, GSTK1, TRMT2A, REPIN1, PGRMC1, CDC40, SUCLA2, CDK11A, NOM1, PNPT1, DNAAF5, SART1, GNL1, EIF3B, EBNA1BP2, CTNND1, NUP54, EGLN1, POTEE, PRKAR2A, CANX, FOXRED2, PTBP2, CCT8, ANXA5, KPNA2, PDCD2L, MLF2, BYSL, DDX23, FASTKD2, BUB1, KHSRP, DCPH1, EIF2B4, FBL, SSBP1, RNF114, NONO, PHAX, CSRP2, EIF3K, RNF113A, CMSS1, HSD17B10, H1-10, DDB1, ZNF281, SLC39A10, NDUFA8, MAPRE2, CHTOP, OPA1, IMP3, COG3, TIMM50, MAP2K2, ANKZF1, PPP6R1, ARHGAP1, VCP, VPS53, DIDO1, HNRNPA3, NUSAP1, RPL26L1, NMT1, ZKSCAN8, EXOSC1, COG4, RAF1, TSEN34, TCP1, FASTKD5, IDH3G, PSMD1, H3-3A, GXYLT1, PIGT, LAP3, CDK7, PSMB7, PRMT5, SMARCC2, ABCF1, SNRPA1, SRPK1, CTNNB1, ZC3H14, ADPGK, NRF1, CDC42EP1, NPRL3, RPAP1, ARAF, RRS1, PISD, PRDX1, AUP1, CNN3, EDC3, CYP27C1, TMOD1, PRPF38A, TRA2B, DDIT4, PPP2R5D, AFG2A, RTF1, SMARCA5, BTAF1, CDK2, FRG1, NSUN2, ZNF207, CCT3, HUWE1, PREB, SMARCA1, RBAK, G3BP1, UTP14A, KDM3A, TUBAL3, COPS7B, NIPSNAP1, IPO9, VWA8, TNPO1, DCAKD, UBR4, HAS1, BUD23, MRPS25, TELO2, GIGYF2, COASY, ATAD3A, MICOS13, GCAT, F2, CDK1, STK4, GNPDA1, XRN2, PRRC2C, CFL1, ERLIN2, MAP2K4, EXOC3, LOXHD1, ORC4, BOP1, PIK3R2, RBM39, HSP90AB1, SKP1, SMARCC1, LONP1, NLRC5, U2AF2, LARS1, CNBP, CLNS1A, BRIX1, RPS8, H2AC20, COX5A, IFRD2, PIGS, COPZ1, YWHAZ, HSP90AA1, EYA4, PTCD3, P4HA1, FHL1, CCNH, LEMD3, RBM26, HEATR3, TOP2B, MYBBP1A, RANBP6, IMPDH2, FAF2, HIGD2A, HGH1, HDLBP, TOR1AIP2, DDX17, CBX3, IGF2BP1, MFN1, CHERP, GCN1, CSDE1, PSMD6, SKAP2, SESN2, GTPBP1, AURKB, PYCR2, ERAL1, MCL1, RPS9, RPS20, AP2M1, TMCO1, SMG9, RPL17, PRDX4, EXOSC4, TPI1, CNOT1, GLMN, POLR3C, FDFT1, PDIA6, GNL2, TRAPPC3, ZNF503, GNL3L, CYFIP1, CYFIP2, RDX, CHP1, SERPINC1, IPO4, ACAD11, DNAJC10, CDKAL1, AASS, RUVBL1, DUSP9, OXA1L, SF3B6, ARHGEF2, CHAMP1, USP1, RPN1, CDC34, TJP2, TANGO6, NPLOC4, C2CD4D, GLRX3, RBBP4, CYC1, SURF4, POLD3, POLDIP3, PAXBP1, RAD54B, ILF2, MAPKAPK2, DLAT, EHMT2, EMD, PAF1, ZNF146, VTN, PABPC1, STRIP1, PRIM1, NDUFB10, ARL1, OCIAD1, HROB, PPP1R7, NXF1, IPO7, NSA2, RNF138, TUBA4A, SLC25A13, MTREX, NAP1L4, TMEM9, RPL14, DNAJC11, GGT7, ASMTL, PHF6, SLC7A5, SNRNP70, IDH2, PSMA1, SNRNP200, BUB3, POLR2C, SMG7, LDHB, CSTF2, ERCC1, FPGS, PPM1F, POLR2G, SAAL1, ATP5PD, ELP4, CALU, NME1, RPL29, ESS2, AK6, PSMD4, DTNB, RPS26, SMU1, CDC23, RPL9, GPATCH4, CASK, ALYREF, TUBB6, PDIA3, AFG3L2, XPO4, UPF1, HSDL1, FAR1, MATR3, CLASP1, CACYBP, TRIP12, NCAPG, DIS3, NUP42, HNRNPA1, EIF3C, DARS1, EIF2AK2, TRAFD1, RAD51C, RIOX2, RTL8B, SRPRB, SDF4, ALDH5A1, FAM91A1, BORA, RBM10, MRPS5, SAMHD1, GTF2H3, AIP, VIM, WARS1, RPL26, DDX10, KIF21A, RPS16, AIFM1, ASCC1, DNMBP, GPATCH8, HAUS6, GLA, RBM6, NOP58, TRIP13, RPLP1, AKAP8L, U2AF1, AIMP2, NOC4L, MSH6, OSTC, PSMD10, CTPS1, EIF2S2, CLPB, RPL13, RBM5, RPS27L, EIF2B2, GEMIN4, PJA2, LGMN, ABHD10, RPS27A, PARS2, CNIH4, HAX1, TUBGCP2, NUP210, ACTB, ZCCHC3, IK, SCO1, MED4, TXN, SLC1A3, CNOT8, KNTC1, TARS1, EEF1E1, AGPAT1, AP2A1, MON2, EEF1A1, PTPMT1, ERCC2, PRKAR1A, RPP30, BCAP31, ARF3, HUS1, THOC3, UTP3, RBMX, TEDC1, SF3B2, COPB2, SRSF2, TSR3, RPL28, EIF4E2, PSMA3, ACOT9, DCAF7, TSPO, SCAF4, CLINT1, KTN1, CHPF2, DKC1, DIAPH3, DPM1, SMC2, SNRNP40, OSBPL8, DNAJB1, CDCA4, SNRPB2, HSPH1, HNRNPR, ATP5F1C, OLA1, INTS3, SF3B4, PLEKHA5, RFC3, NUP107, DYNLRB2, TBC1D9B, SUCLG1, PSPC1, CYP51A1, BAIAP2, PPP2R5C, NMD3, MAIP1, NDUFS2, SKIC2, BCLAF1, LRRC59, MYH10, HNRNPD, HNRNPH3, CBLN4, RPL37A, DDX18, POLR1C, PSMB1, TRIM28, ELOA, NDUFS1, RPS13, NUCLEOLIN, PRPF4, B4GAT1, FLCN, SMC4, MPG, NEMF, RASEF, RFC1, HNRNPDL, SLC25A3, HK2, TMEM70, MTHFD2, ABI1, PMPCA, PANK4, ALDH2, FLII, RBM4, MIOS, AURKA, EXOC7, XPNPEP3, COX4I1, SRSF6, AP2S1, HSP90B1, CCT6A, SF3B5, ATAD3B, PHKA2, MRPS35, EXOSC8, HSPA4L, H1-2, NLRX1
